Paper: PMC6671973
Gene lists read by software from the paper's tables and supplementary files (Rummagene). Names were converted to human gene symbols, whatever the organism studied; row order is not kept.

Column: 41598_2019_Article_47411.nxml--Gene_Symbol
Caption: t-test in which 70 pairs of them were located in the same chromosome. Furthermore, 1**3**  Most significant cis-lncRNA-mRNA regulation pairs for the significant differential lncRNATIAM2KIAA0226LHSPA1ATNFRSF18CYP24A1G0S2NEK10N4BP2L1PHLDA2CCL8LOC727916FAM129ALXN
Genes (12): CCL8, CYP24A1, G0S2, HSPA1A, LXN, N4BP2L1, NEK10, NIBAN1, PHLDA2, RUBCNL, TIAM2, TNFRSF18

Column: 41598_2019_47411_MOESM2_ESM.xlsx-Sheet1-GeneSymbol
Caption: We describe the project with the flowchart as Fig. **1**  Supp. Table 1
Genes (331): ABHD17C, ABLIM1, ABTB2, ACSL4, ADAM19, ADAMTS1, ADAMTS14, ADAMTS9, ADGRB3, ADGRG2, ADORA2A, ADORA2B, AGAP1, AGMAT, AKR1C1, AMIGO2, ANKEF1, ANKRD1, APBB1IP, AQP9, AREG, ATP2A3, ATP8B1, BAIAP2, C10orf90, C11orf87, C1GALT1, C1orf21, C1orf53, C2CD4A, C3orf52, C6orf132, CAP2, CARD14, CC2D2A, CCDC34, CCDC69, CCDC71L, CCL2, CCL26, CCL3, CCL3L3, CCL4, CCL5, CCL7, CCL8, CCN1, CCN2, CCN4, CCNB1, CCR10, CCR7, CCSAP, CD274, CD300E, CD34, CD40, CD83, CDCA7L, CDCP1, CDKN2B, CDKN3, CELF2, CEMIP, CH25H, CHAC1, CHRDL2, CLEC2D, CP, CPOX, CSF3, CSTF3, CTSC, CXCL1, CXCL12, CXCL2, CXCL6, CXCL8, CXCL9, CYP24A1, CYTIP, DACT2, DAW1, DDIT4L, DDO, DDX60L, DIO2, DIRAS3, DSEL, DTNA, DUSP1, EEIG2, EGR1, EHD3, ELOVL7, ENC1, ENOX1, FABP5, FAM117B, FBLIM1, FCAR, FOS, FOXF2, FOXQ1, FTH1, FTHL17, FZD4, G0S2, GABRQ, GALNT15, GAS1, GCNT4, GHR, GJA1, GLRX, GLYATL3, GNA14, GOT1L1, GPX3, GRHL3, GRK5, H1-5, H2BC21, HAS2, HCST, HELZ2, HERC5, HES4, HEXIM2, HMOX1, HOOK2, HPD, HSPA1A, HSPA1B, HTR2A, IBSP, ICOSLG, IFIH1, IFIT2, IFT81, IGF1, IGFBP1, IL15RA, IL19, IL1RN, IL23A, IL24, IL33, IL33R, IL36G, IL36RN, IL6, INSIG1, ISG20, JAG1, JAM2, KALRN, KCNE5, KCNH1, KCNJ18, KCTD15, KDELR3, KIT, KLHDC7B, KRT14, KRT75, KRTAP5-7, LAMA3, LANCL2, LBP, LGI2, LGR4, LMCD1, LNX1, LOXL4, LPCAT2, LRRC34, LVRN, LXN, LYRM9, MAGED4B, MARCKSL1, MAST4, MATCAP1, MEDAG, MEGF9, MMP1, MMP3, MRGPRF, MRGPRX3, MS4A7, MT1E, MT1G, MT1M, MT2A, MX1, MYZAP, N4BP2L1, NAMPT, NEK10, NHLH1, NIBAN1, NINJ1, NKX3-1, NOD2, NREP, NRXN2, NT5DC2, NXN, OASL, OSR1, OVGP1, PATL2, PCDH18, PCSK1, PDE4D, PDXK, PERP, PHACTR1, PHLDA2, PIERCE1, PKNOX2, PLCB1, PLEKHA2, PLEKHA4, PLIN2, PLK2, PLXNA4, PMAIP1, PMEPA1, PNMA2, POLR2A, POPDC2, PRDM1, PRDM2, PRICKLE1, PRKD1, PRLR, PSAT1, PTGIR, PTPN13, PYCR1, RAB27B, RAB7B, RASD1, RASSF10, RASSF4, RCAN1, RFXAP, RHOB, RIPOR3, RNF152, RPS6KA5, RSAD2, RUBCNL, S1PR1, S1PR3, SAMD9, SAXO4, SEC16B, SERPINA1, SERPINB2, SERPINE1, SERPINE2, SFRP1, SH3TC1, SLC12A8, SLC18B1, SLC1A2, SLC22A15, SLC22A3, SLC2A1, SLC38A1, SLC5A3, SLC6A13, SLC6A9, SLCO5A1, SNTB1, SP110, SPINK13, SPON1, SPTLC3, STAT5A, STEAP4, STK17A, STK26, STK32B, STON1, STXBP6, SUB1, SV2A, SYNDIG1, SYNPO2, TACC2, TGM2, THBS1, THBS2, TIAM2, TIMP3, TMEM71, TNC, TNF, TNFAIP6, TNFRSF10B, TNFRSF11B, TNFRSF18, TNFRSF6B, TNFSF8, TNS2, TRABD2A, TRAF5, TRAM2, TREM1, TRIB2, TSPAN15, TUB, UPP1, USP18, VAMP1, VASH2, VGLL3, VLDLR, VMP1, WARS1, ZFPM2, ZNF180, ZNF423, ZNF503, ZNF521, ZSCAN12, ZSCAN5A

Column: 41598_2019_47411_MOESM5_ESM.xlsx-Sheet1-rightID
Caption: Table 3 and 591 trans-regulated lncRNA-mRNAs modules were identified (Table 3 and Supp. Table **4**)  Supp. Table 4
Genes (175): ABLIM1, ABTB2, ACSL4, ADAM19, ADORA2A, AGAP1, AGMAT, AMIGO2, ANKRD1, APBB1IP, AREG, C10orf90, C1orf53, C2CD4A, C6orf132, CAP2, CC2D2A, CCDC69, CCDC71L, CCL2, CCL26, CCL3, CCL5, CCL7, CCL8, CCN1, CCN4, CCR10, CD34, CD40, CD83, CDCA7L, CDCP1, CDKN2B, CH25H, CPOX, CSF3, CXCL1, CXCL12, CXCL2, CXCL6, CXCL8, CYP24A1, CYTIP, DDIT4L, DDX60L, DIO2, DUSP1, EEIG2, EGR1, EHD3, ELOVL7, ENC1, FABP5, FOS, FTH1, FTHL17, FZD4, G0S2, GALNT15, GAS1, GJA1, GNA14, GPX3, HAS2, HCST, HEXIM2, HMOX1, HOOK2, HSPA1A, HSPA1B, HTR2A, IBSP, ICOSLG, IFIH1, IGFBP1, IL15RA, IL19, IL24, IL6, JAG1, KCNE5, KCNJ18, KCTD15, KDELR3, KIT, LBP, LMCD1, LOXL4, LVRN, LXN, LYRM9, MAGED4B, MATCAP1, MEDAG, MMP1, MRGPRF, MRGPRX3, MS4A7, MT1M, MT2A, N4BP2L1, NAMPT, NEK10, NHLH1, NIBAN1, NINJ1, NKX3-1, NT5DC2, OSR1, PATL2, PDE4D, PERP, PHLDA2, PKNOX2, PLCB1, PLEKHA2, PLIN2, PLK2, PLXNA4, POLR2A, POPDC2, PRDM1, PRDM2, PRICKLE1, PRKD1, PTGIR, PTPN13, PYCR1, RAB27B, RCAN1, RHOB, RSAD2, RUBCNL, SAXO4, SEC16B, SERPINB2, SERPINE1, SERPINE2, SLC5A3, SLC6A13, SLC6A9, SLCO5A1, SNTB1, SPINK13, SPTLC3, STAT5A, STEAP4, STK26, STXBP6, SYNDIG1, SYNPO2, TGM2, THBS1, THBS2, TIAM2, TNC, TNFAIP6, TNFRSF10B, TNFRSF18, TNFSF8, TNS2, TRABD2A, TRAF5, TRAM2, TREM1, VAMP1, VGLL3, VLDLR, VMP1, ZNF180, ZNF423, ZNF503, ZSCAN12, ZSCAN5A

Column: 41598_2019_47411_MOESM4_ESM.xlsx-Sheet1-rightID
Caption: t-test in which 70 pairs of them were located in the same chromosome. Furthermore, 1**3**  Supp. Table 3
Genes (22): CCR10, EHD3, FTH1, GJA1, HEXIM2, HSPA1A, HSPA1B, IFIT2, LVRN, MT2A, NINJ1, PLEKHA2, PNMA2, PRDM1, SLCO5A1, SNTB1, SPINK13, SPTLC3, TIMP3, TNFRSF10B, TNS2, VAMP1
